Paper: PMC13689145
Gene lists read by software from the paper's tables and supplementary files (Rummagene). Names were converted to human gene symbols, whatever the organism studied; row order is not kept.

Column: v1.xml-Table_3-Unnamed_0; 12933_2026_3313_MOESM2_ESM.xlsx-S20_CAC_progression_density-Unnamed_1
Genes (7): AMBP, FABP4, GDF15, HAVCR1, LTBR, TNFRSF1A, TNFRSF1B

Column: 12933_2026_3313_MOESM2_ESM.xlsx-S1_Protein_Catalog-Table_S1_Protein_catalog_and_WGCNA_module_assignment; 12933_2026_3313_MOESM2_ESM.xlsx-S11_hCAD_single-protein_Cox-Table_S11_Single-protein_Cox_associations_with_hard_CAD; 12933_2026_3313_MOESM2_ESM.xlsx-S12_tCAD_single-protein_Cox-Table_S12_Single-protein_Cox_associations_with_total_CAD; 12933_2026_3313_MOESM2_ESM.xlsx-S15_MICAD_single-protein_Cox-Table_S12_Single-protein_Cox_associations_with_MI_CAD_death; 12933_2026_3313_MOESM2_ESM.xlsx-S18_hCAD_Cox_for_meta-Table_S18_EDC_hard_CAD_Cox_regression_results_using_KORA-matched_covariate_adjustment
Genes (144): ACE2, ADAMTS13, ADM, AGRP, ALCAM, AMBP, ANGPT1, ANPEP, AXL, AZU1, BOC, CA5A, CASP3, CCL15, CCL16, CCL17, CCL2, CCL24, CCL3, CD163, CD4, CD40LG, CD84, CD93, CDH5, CEACAM8, CHI3L1, CHIT1, CNTN1, COL1A1, CPA1, CPB1, CSTB, CTRC, CTSD, CTSL, CTSZ, CXCL1, CXCL16, DCN, DECR1, DLK1, EGFR, EPHB4, FABP2, FABP4, FAS, GDF15, GLO1, GP6, GRN, HAO1, HAVCR1, HBEGF, HMOX1, HSPG2, ICAM2, IDUA, IGFBP1, IGFBP7, IKBKG, IL17D, IL17RA, IL18, IL1R1, IL1R2, IL1RN, IL27, IL4R, IL6, IL6R, ITGB1BP2, ITGB2, KITLG, KLK6, LEP, LPL, LTBR, MARCO, MB, MEPE, MERTK, MMP12, MMP2, MMP3, MMP7, MMP9, MPO, NPPB, PAPPA, PARP1, PCSK9, PDCD1LG2, PECAM1, PGF, PGLYRP1, PI3, PLAUR, PON3, PRELP, PRSS27, PRSS8, PRTN3, PTX3, RARRES2, REN, RETN, SCGB3A2, SELE, SELP, SELPLG, SERPINA12, SFTPD, SLAMF7, SOD2, SORT1, SPON1, SPON2, SPP1, SRC, STK4, TEK, TF, TFF3, TFPI, TGM2, THBS2, THPO, TIMP4, TNFRSF10A, TNFRSF10B, TNFRSF10C, TNFRSF11A, TNFRSF11B, TNFRSF13B, TNFRSF14, TNFRSF1A, TNFRSF1B, TNFSF13B, TREML2, TRRAP, VEGFD, VSIG2, XCL1

Column: 12933_2026_3313_MOESM2_ESM.xlsx-S1_Protein_Catalog-Unnamed_3
Genes (181): ACE2, ACP5, ADAMTS13, ADM, AGER, AGRP, ALCAM, AMBP, ANGPT1, ANPEP, AXL, AZU1, BLMH, BMP6, BOC, CA5A, CASP3, CCL15, CCL16, CCL17, CCL2, CCL24, CCL3, CD163, CD4, CD40LG, CD84, CD93, CDH5, CEACAM8, CHI3L1, CHIT1, CNTN1, COL1A1, CPA1, CPB1, CSTB, CTRC, CTSD, CTSL, CTSZ, CXCL1, CXCL16, DCN, DECR1, DLK1, EGFR, EPCAM, EPHB4, F11R, F2R, FABP2, FABP4, FABP6, FAS, FCGR2B, FGF21, FGF23, FST, GDF15, GDF2, GH1, GLO1, GP6, GRN, HAO1, HAVCR1, HBEGF, HMOX1, HSPB1, HSPG2, ICAM2, IDUA, IGFBP1, IGFBP2, IGFBP7, IKBKG, IL16, IL17D, IL17RA, IL18, IL18BP, IL1R1, IL1R2, IL1RN, IL27, IL2RA, IL33R, IL36R, IL4R, IL6, IL6R, ITGB1BP2, ITGB2, KITLG, KLK6, LDLR, LEP, LGALS3, LGALS4, LGALS9, LPL, LTBR, MARCO, MB, MEPE, MERTK, MMP12, MMP2, MMP3, MMP7, MMP9, MPO, NOTCH3, NPPB, OLR1, OSCAR, PAPPA, PARP1, PCSK9, PDCD1LG2, PDGFA, PDGFB, PECAM1, PGF, PGLYRP1, PI3, PIGR, PLAT, PLAU, PLAUR, PON3, PRELP, PRSS27, PRSS8, PRTN3, PTX3, RARRES2, REN, RETN, SCGB3A2, SELE, SELP, SELPLG, SERPINA12, SERPINE1, SFTPD, SIRPA, SLAMF7, SOD2, SORT1, SPON1, SPON2, SPP1, SRC, STK4, TEK, TF, TFF3, TFPI, TFRC, TGM2, THBD, THBS2, THPO, TIMP4, TNFRSF10A, TNFRSF10B, TNFRSF10C, TNFRSF11A, TNFRSF11B, TNFRSF13B, TNFRSF14, TNFRSF1A, TNFRSF1B, TNFSF13B, TREML2, VEGFD, VSIG2, VWF, XCL1

Column: 12933_2026_3313_MOESM2_ESM.xlsx-S4_WGCNA_kWithin_and_kME-Table_S4_WGCNA_intramodular_connectivity_and_module_membership
Genes (100): ACE2, ADAMTS13, AGRP, ALCAM, AMBP, ANGPT1, ANPEP, AXL, AZU1, BOC, CASP3, CCL15, CCL16, CCL17, CCL2, CCL3, CD4, CD84, CD93, CDH5, CEACAM8, CNTN1, CSTB, CTSZ, CXCL1, CXCL16, DCN, DECR1, DLK1, EGFR, EPHB4, FABP2, FABP4, FAS, GDF15, GLO1, GP6, GRN, HAO1, HAVCR1, HBEGF, HMOX1, HSPG2, ICAM2, IDUA, IGFBP7, IKBKG, IL17D, IL1R1, IL1R2, IL1RN, IL4R, ITGB1BP2, KITLG, KLK6, LPL, LTBR, MARCO, MB, MEPE, MERTK, MMP12, MMP2, MMP9, MPO, NPPB, PGF, PI3, PLAUR, PRELP, PRSS8, PRTN3, PTX3, RARRES2, SELP, SOD2, SORT1, SPON2, SPP1, SRC, STK4, TF, TFF3, TFPI, THBS2, THPO, TIMP4, TNFRSF10A, TNFRSF10B, TNFRSF11A, TNFRSF11B, TNFRSF13B, TNFRSF14, TNFRSF1A, TNFRSF1B, TREML2, TRRAP, VEGFD, VSIG2, XCL1

Column: 12933_2026_3313_MOESM2_ESM.xlsx-S17_Heatmap_p-values-Table_S17_Cross-sectional_associations_between_cardiovascular_risk_factors_and_proteins_shown_in_the_reduced_Figure_3_heatmap
Genes (75): ALCAM, AMBP, AXL, AZU1, CCL15, CCL16, CD163, CD93, CEACAM8, CHI3L1, CNTN1, CSTB, CTSD, CTSL, CTSZ, CXCL16, DLK1, EGFR, EPHB4, FABP4, FAS, GDF15, GRN, HAVCR1, HBEGF, HSPG2, ICAM2, IGFBP1, IL18, IL1R1, IL1R2, IL1RN, IL4R, IL6, ITGB2, LEP, LPL, LTBR, MB, MMP2, MMP9, MPO, PCSK9, PDCD1LG2, PECAM1, PGF, PGLYRP1, PI3, PLAUR, PON3, PRSS27, PRSS8, PRTN3, REN, RETN, SCGB3A2, SELE, SELP, SLAMF7, TF, TFF3, TFPI, TGM2, TNFRSF10A, TNFRSF10B, TNFRSF10C, TNFRSF11A, TNFRSF11B, TNFRSF13B, TNFRSF14, TNFRSF1A, TNFRSF1B, TREML2, VEGFD, VSIG2

Column: 12933_2026_3313_MOESM2_ESM.xlsx-S19_Meta-analysis_REML-Table_S19_Random-effects_meta-analysis_of_EDC_type_1_diabetes_and_KORA_S4_type_2_diabetes_incident_CAD_protein_associations
Genes (135): ACE2, ADAMTS13, ADM, AGRP, ALCAM, AMBP, ANGPT1, ANPEP, AXL, BOC, CA5A, CASP3, CCL15, CCL16, CCL17, CCL2, CCL24, CCL3, CD163, CD4, CD40LG, CD84, CD93, CDH5, CEACAM8, CHI3L1, CHIT1, CNTN1, COL1A1, CPA1, CPB1, CSTB, CTRC, CTSL, CTSZ, CXCL1, CXCL16, DCN, DECR1, DLK1, EGFR, EPHB4, FABP2, FABP4, FAS, GDF15, GLO1, GP6, GRN, HAO1, HAVCR1, HBEGF, HMOX1, HSPG2, ICAM2, IDUA, IGFBP1, IGFBP7, IKBKG, IL17D, IL17RA, IL18, IL1R1, IL1R2, IL1RN, IL27, IL4R, IL6, IL6R, ITGB1BP2, ITGB2, KITLG, KLK6, LEP, LPL, LTBR, MARCO, MB, MEPE, MERTK, MMP12, MMP2, MMP3, MMP7, MMP9, MPO, PARP1, PCSK9, PDCD1LG2, PECAM1, PGF, PGLYRP1, PLAUR, PON3, PRELP, PRSS27, PRSS8, PTX3, RARRES2, REN, RETN, SCGB3A2, SELE, SELP, SELPLG, SERPINA12, SFTPD, SOD2, SORT1, SPON2, SPP1, SRC, STK4, TEK, TF, TFPI, TGM2, THBS2, THPO, TIMP4, TNFRSF10A, TNFRSF10B, TNFRSF10C, TNFRSF11A, TNFRSF11B, TNFRSF13B, TNFRSF14, TNFRSF1A, TNFRSF1B, TNFSF13B, TREML2, TRRAP, VEGFD, VSIG2, XCL1
